Paper: PMC11556152
Gene lists read by software from the paper's tables and supplementary files (Rummagene). Names were converted to human gene symbols, whatever the organism studied; row order is not kept.

Column: 13075_2024_Article_3430.nxml-Table_1-Gene
Genes (8): GAPDH GPM6B IL6 MMP13 MMP2 MMP9 PTGS2 VEGFA

Column: 13075_2024_Article_3430.nxml-Table_3-Gene
Genes (16): ARHGEF10 CBFA2T3 CNTLN COL14A1 DEF8 EIF5A GPM6B IKBKB ITGAL KDM5D KDM6A PPP2R3C PUM2 RPS4Y1 UTY ZNF384
